Gene lists read by software from the paper's tables and supplementary files (Rummagene). Names were converted to human gene symbols, whatever the organism studied; row order is not kept.

Genes (9): EN1 GAPDH KCNJ6 NR4A2 PAX6 PITX3 SLC6A3 SOX2 TH
Column: pone.0087388.s006.doc-0-Gene
Caption: and 1 U Taq polymerase (AmpliTaq Gold, Applied Biosystems). Primer sequences are detailed in **Table S1**  RT-PCR primers used for characterising differentiated hiPSC cultures.(DOC)  Click here for additional data file

Paper: PMC3931621
